Paper: PMC13810754
Gene lists read by software from the paper's tables and supplementary files (Rummagene). Names were converted to human gene symbols, whatever the organism studied; row order is not kept.

Column: 12864_2026_13314_MOESM5_ESM.xlsx-Sheet1-ARHGEF12
Genes (350): TIAM1, ITGA9, ATP2B1, PTPRM, ABLIM3, SEMA5B, KCNMA1, CSNK2A1, PRKD3, DPYSL2, MAPK14, GRM7, NTNG1, CUL3, EPHA7, SPOPL, UBE3C, EPHA6, PIWIL2, MSH3, HIF1A, JAK1, PIAS1, DSG2, WIF1, RHOA, SKAP1, PRKG1, CSNK2A2, SIAH1, VAV1, SEMA4D, SSH3, TLN2, ETV6, PRKACB, MAPK9, INSR, HHIP, SLC25A31, NEDD4, PTGFR, NEDD4L, ATP2A2, SGCD, CACNA2D3, SLC17A6, LAMA2, UBE2H, FLNB, UNC5C, PDGFC, CREB5, ANAPC5, SEMA3A, WASF1, PDK1, PIK3R2, SEMA4B, EPHA3, PIP5K1B, PARD3, MSH2, AKAP13, TBL1XR1, PKP2, BRAF, TRPC1, EDNRA, FN1, LAMA4, CACNB2, CPEB4, RAP1B, CDC27, ROCK2, GRM1, NLK, PRKG2, FYN, FGF14, ROBO1, ABR, MAPK10, RUNX1T1, SEMA6A, CYTH1, FZD5, PTPN11, PRICKLE2, RB1, EPHB1, ADCY8, UNC5D, PTCH1, RUNX1, AGPAT3, CBL, ITGAV, PDE5A, CTNNA2, GUCY1B1, LAMB4, SGCG, NOTCH2, MAP2K4, NFKB1, MEF2C, PPP1R12A, ITGA1, KCNMB2, SMURF1, GAB2, LEF1, ATF2, UBE2U, NFATC3, SLC8A1, COL4A5, ITGA4, TNR, TJP1, STAT5B, TRPC6, FBXW11, SOS1, CUL4B, SHANK2, DLGAP1, ANGPT2, ERCC8, MAPK8, RASGRP1, BMPR1B, ITCH, GRIK4, CTNNB1, SENP2, NTNG2, NRG4, GRM8, UBE2D3, MET, DMD, DOCK1, LRRC4C, PRKN, KIF3A, EPHA4, PTPRB, GNG2, PDE2A, RAPGEF2, DGKE, PTK2, MAP3K7, AGTR1, PLCB1, UBA6, GLI2, ITGB6, TRPC4, BMPR2, FANCL, DGKH, RAPGEF4, ITGB8, BTRC, DNM3, SSH2, ROBO2, DAAM2, DAAM1, PLXNC1, STK4, PIK3CB, ARHGAP5, VEGFC, PLXNA3, IRS4, NFATC4, PAK2, PPARG, SMURF2, RRAS2, RELN, HERC1, CCDC6, SHC4, SEMA6B, GNB5, PLD1, MAGI2, DPYSL3, SMAD2, ENAH, SEMA4A, COP1, GRIA4, CPEB1, MYLK4, NRP2, UBA2, RASA2, CTBP2, VAV3, MID1, CDH2, UBE3A, SORBS1, APBB1IP, GLI3, ANGPT1, SLIT2, LRP2, TPR, SEMA7A, APC, CDC42, RAPGEF6, PARD6B, CTNNA1, GRIK1, SMAD4, PDE3B, CAMK2B, TGFA, PTCH2, SIPA1L1, CACNA2D4, CAMK2D, SIPA1L2, PLXNA2, PIAS2, AKT3, UBE2R2, CSNK1G1, CBLB, ARHGEF12, LAMA3, ETS1, WNT8B, FLT1, ANAPC1, CACNA1D, EGFR, HUWE1, GRM3, UBE4B, BCL2, PDGFD, GRIK2, RYR2, RHOBTB1, VDAC3, SLC38A1, PPP3CB, PI4KB, RALA, PAK3, ROCK1, LPAR1, EGF, MITF, PLCE1, TRPC5, BTC, TRIM37, PPP3CC, PTEN, UBA3, CDK6, FGF12, RUVBL1, GRM5, DGKK, SEMA5A, EFNA5, MAP2K1, TFG, PTPN12, BIRC6, ITGAL, TNN, PTPN1, SHC3, CSNK1A1, CACNA2D1, INVS, DGKB, CPEB2, HERC4, RALBP1, GRIK5, RASA1, ADCY9, ERBB4, RAD51, ARNT, HGF, CSNK1G3, THBS1, GRIA1, WASL, CDON, LMO7, COL6A5, SLC1A2, UBE2D2, EPHA5, DAPK1, MAGI3, EPHB2, PRKCI, DKK1, FOXO1, DDR1, E2F3, PTGER3, SLIT3, NRP1, TCF7L2, PIK3R1, MAGI1, KIT, PPP3CA, SEMA3E, CPEB3, COL1A2, ITPR1, PRKCB, TRAF3, MECOM, PPP1R12B, SEMA3D, SLIT1, SPIRE1, GSK3B, ADCY2, ADCY5, ITPR2, NRG2, NRG3, TRIP12, KCNU1, FBXW7, DGKI, KITLG, GRIK3, GUCY1A2
